Gene lists read by software from the paper's tables and supplementary files (Rummagene). Names were converted to human gene symbols, whatever the organism studied; row order is not kept.

Genes (6): CYP2C18, GSTO2, CYP2C8, AKR1C1, CYP1A1, CYP2C9
Column: 41598_2021_94604_MOESM3_ESM.xlsx-Jejunum-Upregulated_6
Caption: associated with the SBM diet in both the jejunum and the ileum (Supplementary figure **S2**)  Supplementary File S2

Genes (118): KCNN4, LAMA4, FN1, KCNA1, CLDN2, CLDN9, SMARCA1, CIT, LAMB1, COL6A3, KCNK17, COL5A1, LST1, LDB1, COL6A2, MAPT, LPAR3, KCNJ5, NPY, CAV1, ITGB3, COL5A3, CCND2, COL1A1, SDC2, RIMS1, RPL35, PAX2, PDGFRB, DTNA, CLDN10, ACTN1, LAMC3, VWF, CHRNB4, COL4A1, RPL38, ANXA9, THBS1, CD47, CAV2, RPS20, RPS19, AKT2, CADM3, CDK6, RTN4RL2, ITGB8, GLI2, RAP1B, FLT1, NF1, CD93, VAV2, ITGA10, TNC, KCNH2, RPLP0, CDH5, ITGA2B, PIK3R1, RELN, LAMB2, RPL22L1, RTN4RL1, SV2B, GP1BA, PAK3, NRP1, ITGA11, CLDN8, GP9, DOCK1, HTR3A, RPL17, TLN1, ARHGAP5, COL5A2, UNC5C, TGFB2, ABCC8, CHRNE, THBS3, SCN1B, MYLK2, SLC1A1, MYL9, PDGFA, ACTN4, RPLP2, SPON2, CHRNB1, KCNN1, RPS15A, LAMA5, PCDHB16, SEMA3B, CLDN7, RPL23A, ERBB2, FLNA, PAK1, GABRB2, KCNMB1, CLDN19, CD34, ITGA2, RPS18, PAK4, ITGA9, CLDN5, CALY, NRTN, KCNMB2, GHRL, HCRT, COL6A1, RPL34
Column: 41598_2021_94604_MOESM3_ESM.xlsx-Jejunum-Downregulated_118
Caption: associated with the SBM diet in both the jejunum and the ileum (Supplementary figure **S2**)  Supplementary File S2

Genes (31): SCP2, LPL, GK, CPT1B, PCK1, FADS2, SCD5, FABP1, ACSL5, ALDH3A2, APOC3, RXRG, AQP7, FABP7, NR1H3, RXRA, CYP27A1, ACOX3, ACADL, ACOX1, ANGPTL4, APOA1, ACSL3, CYP1A1, HMGCS2, PPARA, SLC27A4, CPT1A, ACAA1, KMO, RXRB
Column: 41598_2021_94604_MOESM3_ESM.xlsx-Ileum-Upregulated_31
Caption: associated with the SBM diet in both the jejunum and the ileum (Supplementary figure **S2**)  Supplementary File S2

Genes (55): ITGA6, CD44, COL6A2, LAMC2, OPHN1, RTN4RL1, TIMP1, COL5A3, NTNG1, EIF2AK1, THY1, SOCS1, VTN, SEMA3B, POU6F2, CLN5, LAMB3, BACE2, GP9, APOA2, LAMC1, NRP1, LAMA4, COL6A3, LAMB1, THBS1, COL6A1, COL4A1, GDNF, CD47, ITGB4, LST1, TNC, ROBO1, ITGAV, RTN4RL2, SMARCA1, YWHAG, IL6, TSC1, LAMB2, THBS3, GHRL, CDK5R1, ELANE, SV2B, CDK6, ITGA11, COL5A1, ITGA1, MAPT, VWF, ITGB3, NF1, NTNG2
Column: 41598_2021_94604_MOESM3_ESM.xlsx-Ileum-Downregulated_55
Caption: associated with the SBM diet in both the jejunum and the ileum (Supplementary figure **S2**)  Supplementary File S2

Paper: PMC8302639
